Source: Rummagene, which extracts columns of genes from supplementary tables. Genes are given as human symbols even where the study used another organism, and not in the table's order.

Genes (157): ABCA6, ABI3, ACKR1, ADAMDEC1, ADGRL4, ADORA3, AIF1, AOAH, APLNR, APOL6, ARHGEF15, ASGR2, ASPN, BHLHE22, C1QA, C1QB, C1QC, CALCRL, CCL11, CCL14, CCL18, CCL19, CCL21, CCL8, CCR2, CCR5, CD2, CD28, CD300LF, CD3D, CD3E, CD48, CD80, CD84, CD86, CD93, CLDN5, CLEC14A, CLEC2D, COL10A1, COL11A1, COMP, CTCFL, CXCL9, CYBB, DKK2, DOK2, DTYMK, EGFL6, EMCN, FAM124B, FAM162B, FCER1A, FCGR3A, FGF14, FGL2, FHL5, FLT1, FMO1, FOLR2, GAPT, GIMAP1, GIMAP4, GIMAP6, GIMAP7, GJA4, GPHRB, GPR34, GPR65, GRP, GZMA, GZMH, GZMK, HGF, HPGDS, IGF1, IRAG2, ITGAX, JAML, JCHAIN, KLHL6, KLRB1, KRT17, LBH, LCP2, LILRA5, LILRB1, LILRB2, LILRB4, LILRB5, LRRC17, LY86, LY9, MEOX2, MMP23B, MNDA, MPEG1, MS4A4A, MS4A6A, MSR1, MYCT1, MYO18A, NCKAP1L, NDUFB4, NKG7, OGN, OMD, OR51E1, OSM, P2RY13, P2RY14, PARVG, PLA1A, PLEK, PODN, PRF1, PTPN7, PTPRC, RAMP3, REM1, RGPD1, RGPD3, RGPD4, RGS1, RGS18, RNASE2, SASH3, SELP, SHE, SIGLEC1, SIGLEC5, SIGLEC7, SIGLEC8, SIGLEC9, SIT1, SLAMF6, SLAMF8, SLC6A1, SPI1, SULF1, TAF9B, TASL, TCEAL5, TCEAL6, TCEAL7, TIGD1, TIGIT, TMEM273, TNFRSF4, TNFSF8, TPSAB1, TREM2, TYROBP, UBE2NL, VSIG4, ZBED8L, ZNF93
Column: 13058_2015_613_MOESM2_ESM.xlsx-Sheet1-Unnamed_1

Genes (16): AKT1, CBFB, CDH1, CDKN1B, KMT2C, MAP2K4, MAP3K1, NF1, PIK3CA, PIK3R1, PTEN, PTPN22, PTPRD, RB1, RUNX1, TP53
Column: 13058_2015_613_MOESM4_ESM.xlsx-Sheet1-Gene

Genes (157): ACMSD, ADAMTS18, ADAMTS8, AGTR1, AHRR, ALB, ANKRD36, ANP32D, ATG4B, ATP1A4, ATP5F1E, ATP7A, ATRX, BEND5, BET1L, C16orf89, C1orf159, CAMTA1, CAPZA3, CASTOR2, CCDC158, CFAP96, CHRM4, CIDEB, CIMIP6, CLIC6, CNGA3, COX7A2L, COXFA4L2, CPA6, CPSF6, CRB1, CRLF2, CSNK1A1L, CST5, CTCFL, D2HGDH, DAB1, DGAT1, DNAH5, DNAH7, DNAH9, DNAI4, DYDC2, EDARADD, EDN3, ELAVL4, ERICH3, EYS, F8, FCGBP, FGF10, GABRA2, GCK, GDF9, GGTLC2, GLRA3, GNAS, GPHRB, GPM6B, GRM8, GSTM2, GTF2IRD2, H3-5, HEPACAM2, HGD, HNRNPA1L2, IBSP, INSL5, ITGAE, KCNK17, KLHDC8A, KLHL14, KRT17, KRTAP3-1, LCA5L, LMOD3, LRRC36, MAGEE2, MAOB, MAP1LC3B2, MRGPRE, MRPS21, MS4A15, MSMP, MYO18A, NBPF15, NDUFA11, NDUFA13, NDUFB4, NEK10, OIT3, OPRPN, OR2L13, PABPC3, PLP1, PNRC2, PPP3R1, RABL2A, RETN, RGN, RGPD1, RGPD3, RGPD4, RGS22, RNF183, RPL31, RPL37, RPL7, SCGB3A1, SCUBE1, SERPINA11, SERPINA9, SETDB2, SFTPA2, SHLD2, SLC22A11, SLC26A3, SLN, SMYD1, SNURF, SORCS1, SPATA4, SSR2, SSU72, ST8SIA2, STMN3, SULT1C4, SYCE1, TAF1L, TAFA5, TCEAL2, TCEAL5, TEKT3, TFDP3, THADA, THAP4, THPO, TIGD1, TMEM167B, TMEM35A, TPM3, TPRG1, TTLL3, TXLNB, UBA52, UBE2NL, UGT2B11, UGT2B15, XKR9, ZNF117, ZNF207, ZNF611, ZNF658, ZNF677, ZNF93, ZPLD1
Column: 13058_2015_613_MOESM3_ESM.xlsx-Sheet1-Unnamed_1

Paper: PMC4545915
